Gene lists read by software from the paper's tables and supplementary files (Rummagene). Names were converted to human gene symbols, whatever the organism studied; row order is not kept.

Genes (47): MOBP, SCGB3A2, NQO1, SPARC, COLEC12, COL4A6, FZD10, FOXA2, MME, IGFBP5, FREM2, NAV3, HS3ST3A1, COL4A5, HSPG2, ALDH1A2, CHPT1, EYA2, MET, GPC3, CALD1, CNTN3, KCNJ2, TWIST2, SCARA3, PRDM5, ATAD1, DDAH1, MYOM1, BACE2, HPGD, VIM, POF1B, SH2D4A, TACC1, RTL8A, RNF128, COL2A1, RHOD, PXDN, DDIT4L, NPSR1, PIK3AP1, CCN1, PID1, TCEAL8, COL5A2
Column: pgen.1009512.s016.xlsx-SF9AB-Unnamed_0
Caption: were considered statistically significant. Numerical data underlying graphs or summary statistics are shown in **S1**  File containing the data underlying the summary graphs.(XLSX)  Click here for additional data file

Genes (67): FOS, CXCL8, CDKN1A, ZNF79, ASPM, TXNIP, JUND, CEP295, CENPF, E2F2, DUSP10, TOP2A, CENPA, CENPE, SERTAD1, RELB, OPTN, SQSTM1, SLC3A2, NFKBIA, EGR1, DUSP16, CSRNP1, BUB1B, PLK2, SLC25A25, PTGS2, SESN2, JUNB, CCNL1, RND1, PIF1, E2F7, HMMR, TNF, DDIT4, CCNB1, PRICKLE1, GADD45A, JUN, PSRC1, DLGAP5, ARRDC3, CCN1, IRF1, PPM1D, AMOTL2, NFKB2, CD83, ATF3, KLF10, CYP1A1, CHAC1, CDCA3, STC2, TNFAIP3, CDT1, MXD1, CCL20, MAFF, ZBTB21, E2F8, KLF6, MAP3K14, PPP1R15A, IER2, PLK1
Column: pgen.1009512.s016.xlsx-SF9AB-Unnamed_7

Genes (279): CTTN, ARL6, RAB14, APC, NFKBIA, MAPK6, ARL16, RELA, RND1, BCL2, SAR1B, MAPK14, RAB4B, RAB4A, ARF1, BCL2L1, MAPK12, ARF3, BCL2L12, ATF3, SPPL2B, DAAM1, RIPK1, TRAF3, ARPC1B, ARL2, CRADD, MAP3K2, RHOQ, NKIRAS1, NSMAF, TAX1BP1, CDC42, ARL3, BID, ARFRP1, RHOV, MCL1, TRAF6, RAB5A, WASF1, NGFR, TAB2, RAB28, RAB8B, RAB29, ACTR3, RASL11A, CAV1, MAPK11, PRKCI, RAB10, NRAS, TNFRSF10A, ARPC3, IKBKG, MAPK8, RAP2C, RAB7A, MAP2K7, FHOD1, NFKB1, RAN, BAX, TNFAIP3, RAB40B, RAB22A, RAB20, TNFSF13, EDARADD, RELB, RASL11B, RIT1, IKBKB, RHOG, ARPC1A, RHEB, CFLAR, TNFRSF21, CDKN1A, RPS27A, ARPC4, MAP4K4, MAP2K4, TNF, CHUK, ARL4A, TNIK, RAB6B, APAF1, SQSTM1, TNFSF9, ATF6, RRAS2, CD40, WASF2, TNFRSF12A, RHOU, ARF5, SPPL2A, NCKIPSD, SMPD4, MAPK3, RHOF, BMF, KRAS, BAD, BIK, RAB15, CDKN2A, RHEBL1, XIAP, ARL8A, NFKBIB, RFFL, INF2, MAP4K2, BBC3, RELT, PRKCZ, RHOD, SPIRE1, CASP2, RND2, TXN, ELK1, MAP3K5, PMAIP1, MAP4K5, ARL5A, BIRC5, RAB1B, LTBR, MAP3K3, TAB1, RAC1, ARPC2, CASP9, MRAS, ARF4, ARL4C, RAB8A, TRADD, BCL2L11, TNFRSF1B, FMNL2, CASP6, STAT1, SPIRE2, SMPD2, ARF6, OTUD7B, STRAP, RAB9A, TRAF7, MAP2K3, ATF7, RALA, RAB2A, COBL, CASP7, FMN2, BIRC6, RAB5B, SMPD1, TNFRSF11A, ATF2, WASHC1, RAB9B, ARL15, RAP1A, DIRAS1, RAB11A, TRAF4, JMY, HRAS, RAB3D, RAB18, RAB35, EP300, CASP8, RAB1A, TNFRSF10D, RAB31, RALB, RAB42, RAB12, RAP2A, RAP2B, CYCS, ATF1, RNF31, DIAPH3, NFKB2, RAB39A, RAB3A, UBC, NKIRAS2, RHOB, MAP3K14, MAP4K3, GEM, TNFRSF19, SHARPIN, RAB24, MAP3K4, RAC3, TNFSF10, JUND, RHOBTB3, RAB3B, TRAF2, ATF5, TNFRSF10B, DIAPH1, RAB33A, WHAMM, TNFSF12, BOK, RAP1B, TAB3, NFKBID, WASF3, FAS, FADD, MAP3K7, TP53, MAPK4, RIF1, BIRC2, RAB38, RAB2B, SAR1A, UBA52, RHOC, WASL, RAB33B, BCL2L10, RHOA, FHOD3, RAB30, ARL2BP, RHOBTB2, RAB23, RAB27A, RAB6A, TANK, ATF4, ACTR2, TRAF5, JUNB, MDM2, MAPK1, MAP3K1, RAB13, RAB21, RAB5C, FMNL3, DIAPH2, BAG4, RHOBTB1, FOS, USP2, MAPK7, RAB11B, RAB34, BAK1, RAC2, RBCK1, USP21, ARL4D, JUN, CASP3, TNFRSF1A, RAB40C, RAB40A, USP4, MADD, RRAS
Column: pgen.1009512.s016.xlsx-SF10-Unnamed_1

Paper: PMC8084344
